Source: Rummagene, which extracts columns of genes from supplementary tables. Genes are given as human symbols even where the study used another organism, and not in the table's order.

Genes (5): ACKR3 EZH2 RAC1 ROCK1 STMN1
Column: ott-10-3709.nxml--Gene_target
Caption: role in cancer biology via the targeting of various genes, which are shown in **Table 4**  Gene targets of miR-101 in this meta-analysisEZH2ROCK1CXCR7EZH2, MCL1, FOSRAC1STMN1

Paper: PMC5533486
